Source: Rummagene, which extracts columns of genes from supplementary tables. Genes are given as human symbols even where the study used another organism, and not in the table's order.

Genes (9): CD14, CD34, CD44, ICAM1, ITGB1, NT5E, PECAM1, PTPRC, THY1
Column: 41598_2017_Article_10710.nxml--Antigen
Caption: (≤3%) for the hematopoietic markers CD45, CD19, CD34, CD31, CD14, CD11b and HLA-DR (Table **2**)  Immunophenotypic characterization of ADSCs. Data are representative of analysis of eleven individualsCD105CD90CD73CD44CD54CD49dCD45CD34CD31CD14CD11aHLA-DRCD29

Paper: PMC5577104
